Gene lists read by software from the paper's tables and supplementary files (Rummagene). Names were converted to human gene symbols, whatever the organism studied; row order is not kept.

Genes (5): ANGPTL4 FABP4 ILK PCK2 UBC
Column: mmc4.pdf-9-Unnamed_4

Genes (5): GAPDH IL6 IRF3 ISG15 STING1
Column: mmc4.pdf-141-p_-STING

Paper: PMC11719391
